Paper: PMC8364634
Gene lists read by software from the paper's tables and supplementary files (Rummagene). Names were converted to human gene symbols, whatever the organism studied; row order is not kept.

Column: jcav12p5573.nxml--DUBs
Caption: significant tumor-suppressing effects laboratory experiments102-104. According to a new report, a new gold(I) complex, Au(PPh**3**)  DUBs inhibitorUSP1/UAF1USP7USP9XUSP14; UCHL5USP14USP28
Genes (7): BAP1, OTUB2, OTUD3, OTUD6B, PSMD14, UCHL1, UCHL3

Column: jcav12p5573.nxml--Target
Caption: significant tumor-suppressing effects laboratory experiments102-104. According to a new report, a new gold(I) complex, Au(PPh**3**)  DUBs inhibitorUSP1/UAF1USP7USP9XUSP14; UCHL5USP14USP28
Genes (8): EGFR, KRAS, MYC, PPM1A, PTEN, PTGES, PTK2B, STAT3
